Source: Rummagene, which extracts columns of genes from supplementary tables. Genes are given as human symbols even where the study used another organism, and not in the table's order.

Genes (10): PHKB SLC12A8 ZNF333 ZNF510 LRRC36 COL18A1 LDLR PFKP CORIN CNGB1
Column: v1.xml-Table_2-Gene

Paper: PMC8555653
